Gene lists read by software from the paper's tables and supplementary files (Rummagene). Names were converted to human gene symbols, whatever the organism studied; row order is not kept.

Genes (57): ROBO1, CDH7, ROR1, CNTN5, PCDH7, NRP1, RGMA, UNC5D, NCAM2, NCAM1, CDH4, PTPRO, ISLR2, EPHA5, PLXNA4, ALCAM, PLXNA2, GFRA2, EPHA6, GFRA1, BMPR1B, NFASC, PCDH10, LRRC4C, LRRTM4, LPAR1, CDH2, ROBO2, NEO1, NGFR, NECTIN3, CHL1, CNTN1, MET, MDGA2, TENM2, EPHA7, PLXNA1, CADM1, CXCR4, DSCAM, NTRK3, LINGO1, IGSF3, TENM3, PTPRA, EFNA5, RET, CDH12, PTPRG, TENM4, NRP2, BMPR1A, GPC1, UNC5C, ADGRL2, CNTN4
Column: pnas.2511442123.sd06.xlsx-Chick_subtype-enriched_receptor-DGE_between_neuronal_clusters_from_Chick_E5-E6-E7

Genes (38): GFRA2, NRCAM, NCAM2, NFASC, RET, CHL1, PTCH1, PLXNA2, CXCR4, RTN4R, CADM2, TENM2, UNC5D, CELSR3, UNC5A, CNTN2, NCAM1, UNC5C, PLXNA4, RGMB, BMPR1B, PODXL2, EPHA4, PTPRS, EPHA7, CNTN1, CDH8, NTRK3, PCDH7, CNTN5, ISLR2, EPHA10, LPAR2, HHIP, ALCAM, DSCAM, LRRC4C, PLXNC1
Column: pnas.2511442123.sd08.xlsx-Human_Neuron-enriched_receptors-Human_6-11_weeks_Neuron_enriched_DGE_between_ENCCs_and_neurons

Paper: PMC13367782
